Source: Rummagene, which extracts columns of genes from supplementary tables. Genes are given as human symbols even where the study used another organism, and not in the table's order.

Genes (59): ABCF1, AFAP1, C1QBP, CBX1, CCDC137, CD2BP2, CFL1, CHAF1B, CLIC4, CPSF3, CTNNA1, CTNNB1, DDX39A, DDX39B, DDX5, DLST, EEF1G, ENO1, HBS1L, HMGB1, HNRNPH2, HNRNPH3, HNRNPLL, HP1BP3, HSP90AB1, LGALS1, LMNB2, LUZP1, NUMA1, P4HB, PALMD, PDLIM1, PFN1, PML, PPIB, PPP1CA, PQBP1, PRPF3, PRSS23, RBBP7, RBM3, RNH1, RPL12, RPL35, RPS3A, RPSA, RTRAF, S1PR1, SAMM50, SERBP1, SNAP23, SNRNP27, SNRPE, SNX18, SQSTM1, TMPO, TPR, TRIM28, UBAP2L
Column: 41467_2021_21217_MOESM14_ESM.xlsx-LETR1_interacting_proteins-Supplementary_Data_12
Caption: in the antisense control, we found 59 proteins to interact with LETR1 (Supplementary Data **12**)  Supplementary Data 12

Genes (15): ATF4, CREB1, CTCF, EBF1, EHF, HES1, KLF4, PATZ1, RBPJ, RREB1, SPIB, TFCP2, TP53, YY1, ZBTB14
Column: 41467_2021_21217_MOESM9_ESM.xlsx-MARA_TF_up_and_down-Supplementary_Data_7
Caption: genes in knockdown and control samples (see Methods section). We found 19 upregulated and **7**  Supplementary Data 7

Genes (6): KLF12, MAFB, MYOD1, NKX3-2, TLX2, XBP1
Column: 41467_2021_21217_MOESM9_ESM.xlsx-MARA_TF_up_and_down-Unnamed_3
Caption: genes in knockdown and control samples (see Methods section). We found 19 upregulated and **7**  Supplementary Data 7

Genes (43): ABI3BP, AFAP1, AKT3, ANKAR, ASAP1, BCAS3, CCBE1, CDH13, CHAC1, DCLK1, ENAH, ENOX1, FAM171A1, GIPC2, INPP4B, INVS, KIF20B, KLF4, LBH, LPP, LRMDA, MPHOSPH8, MTHFD2, MYRIP, NFIB, PARN, PCCA, PEG10, PRKCD, ROBO1, SCN1B, SEMA3A, SEMA3C, SMYD3, ST6GALNAC3, TBC1D5, THSD4, TRIB3, TXNRD2, TYMP, UTRN, VPS13D, ZFYVE9
Column: 41467_2021_21217_MOESM12_ESM.xlsx-LETR1_DE_genes_Peaks-Unnamed_12
Caption: (black) smRNA-FISH signal of LETR1 in neonatal LECs derived from two donors quantified with ImageJ**10**  Supplementary Data 10

Genes (44): ABI3BP, AFAP1, AKT3, ANKAR, ASAP1, BCAS3, CCBE1, CDH13, CHAC1, DCLK1, ENAH, ENOX1, FAM171A1, GIPC2, INPP4B, INVS, KIF20B, KLF4, LBH, LPP, LRMDA, MPHOSPH8, MTHFD2, MYRIP, NFIB, PARN, PCCA, PEG10, PRKCD, ROBO1, SCN1B, SEMA3A, SEMA3C, SMYD3, ST6GALNAC3, TBC1D5, THSD4, TRIB3, TXNRD2, TYMP, UTRN, VPS13D, ZFYVE9, ZNF117
Column: 41467_2021_21217_MOESM12_ESM.xlsx-LETR1_DE_genes_Peaks-Unnamed_13
Caption: (black) smRNA-FISH signal of LETR1 in neonatal LECs derived from two donors quantified with ImageJ**10**  Supplementary Data 10

Genes (228): ABI3BP, ACOT7, ACTN1, ADAMTS7, ADGRL3, ADIPOR2, AFAP1, AGA, AK5, AKT3, ANAPC4, ANGPT2, ANKAR, ANKRD37, ANKRD42, AP1G2, APOBEC3B, ASAP1, ASNS, ATF3, ATR, BCAS3, BHLHE40, BMERB1, BUB1, CAPN5, CCBE1, CDH13, CDKN1A, CDKN2B, CDKN3, CEBPB, CENPF, CENPK, CERS5, CFAP57, CHAC1, CHRNB1, CIT, CLDN7, CLIP1, CNFN, COL4A2, COQ10A, CPA4, CPEB4, CPQ, CREG1, CSRP2, DCBLD2, DCLK1, DDIT3, DDIT4L, DEDD2, DENND1A, DGCR6, DHCR7, DMD, DNAJB4, DOCK6, DPH6, DRAM2, DSEL, DTNB, DUSP23, DYRK3, EDDM13, ELAPOR2, ELOVL6, ELP4, ENAH, ENOX1, EPN3, ERV3-1, ESM1, EXOC3L1, EXOC4, FAM168A, FAM171A1, FARS2, FBXO6, FOS, FOXN3, GADD45A, GAL, GCHFR, GDF15, GIPC2, GJA1, GJA4, GOLGA8A, GOLGA8B, GPD2, H1-3, H2BC13, HBEGF, HDLBP, HELZ2, HES4, HIF3A, HMMR, HTRA1, HYAL1, IFI30, IFI35, IFI6, IFIH1, IFIT3, IL32, IMMP2L, INPP4B, INVS, IRF7, ISG15, JHY, KDR, KIAA0040, KIF20A, KIF20B, KIF4A, KLF4, LAMC2, LBH, LDAF1, LGALS9, LPP, LPXN, LRATD1, LRBA, LRMDA, MADD, MAFF, MAN2A1, MAP4, MEST, MGMT, MLF1, MPHOSPH8, MSRA, MT1X, MTHFD2, MTMR2, MX1, MYRIP, NCF2, NCR3LG1, NFIB, NFKB2, NIBAN2, NOCT, NT5DC3, NUPR1, OCIAD2, PACS2, PAK2, PARN, PARP9, PBX3, PCCA, PDE8B, PEG10, PGF, PHETA1, PHGDH, PICK1, PIP4K2C, PLAC9, PLSCR1, PLTP, PLXNA4, PMAIP1, PRKCA, PRKCD, PROX1, PTGS2, RABL2A, RASD1, RASSF7, RHBDF2, RHOB, RHPN1, RIGI, ROBO1, SCN1B, SDCBP2, SEMA3A, SEMA3C, SEPTIN2, SH2D5, SHOC2, SKAP2, SLC6A8, SLC7A5, SLCO2A1, SMYD3, SPATA18, SPHK1, SRPX2, ST6GALNAC3, STAM2, STAP2, STC1, STRN3, STXBP2, SYPL1, TALDO1, TBC1D5, TBC1D9B, THSD4, THSD7A, TLN2, TM2D1, TNFRSF11B, TRAF3IP2, TRIB3, TRIM26, TUBB3, TXNRD2, TYMP, UBD, USP18, UTRN, VEGFA, VPS13D, WASHC5, YRDC, ZFYVE9, ZNF780B
Column: 41467_2021_21217_MOESM6_ESM.xlsx-LEC_DEgenes-Unnamed_8
Caption: ASOs per target with their scrambled controls, using EdgeR with a Generalized Linear Model (GLM)3**4**  Supplementary Data 4

Genes (232): ABI3BP, ACOT7, ACTN1, ADAMTS7, ADGRL3, ADIPOR2, AFAP1, AGA, AK5, AKT3, ANAPC4, ANGPT2, ANKAR, ANKRD37, ANKRD42, AP1G2, APOBEC3B, ASAP1, ASNS, ATF3, ATR, BCAS3, BHLHE40, BMERB1, BUB1, CAPN5, CCBE1, CCL14, CDH13, CDKN1A, CDKN2B, CDKN3, CEBPB, CENPF, CENPK, CERS5, CFAP57, CHAC1, CHRNB1, CIT, CLDN7, CLIP1, CNFN, COL4A2, COQ10A, CPA4, CPEB4, CPQ, CREG1, CSRP2, DCBLD2, DCLK1, DDIT3, DDIT4L, DEDD2, DENND1A, DGCR6, DHCR7, DMD, DNAJB4, DOCK6, DPH6, DRAM2, DSEL, DTNB, DUSP23, DYRK3, ELAPOR2, ELOVL6, ELP4, ENAH, ENOX1, EPN3, ERV3-1, ESM1, EXOC3L1, EXOC4, FAM168A, FAM171A1, FARS2, FBXO6, FOS, FOXN3, GADD45A, GAL, GCHFR, GDF15, GIPC2, GJA1, GJA4, GOLGA8A, GOLGA8B, GPD2, H1-3, H2BC13, H2BC3, H3C2, HBEGF, HDLBP, HELZ2, HES4, HIF3A, HMMR, HTRA1, HYAL1, IFI30, IFI35, IFI6, IFIH1, IFIT3, IL32, IMMP2L, INPP4B, INVS, IRF7, ISG15, JHY, KDR, KIAA0040, KIF20A, KIF20B, KIF4A, KLF4, LAMC2, LBH, LDAF1, LGALS9, LPP, LPXN, LRATD1, LRBA, LRMDA, MADD, MAFF, MAN2A1, MAP4, MEST, MGMT, MLF1, MPHOSPH8, MSRA, MT1X, MTHFD2, MTMR2, MX1, MYRIP, NATD1, NCF2, NCR3LG1, NFIB, NFKB2, NIBAN2, NOCT, NT5DC3, NUPR1, OCIAD2, PACS2, PAK2, PARN, PARP9, PBX3, PCCA, PDE8B, PEG10, PGF, PHETA1, PHGDH, PICK1, PIP4K2C, PLAC9, PLSCR1, PLTP, PLXNA4, PMAIP1, PRKCA, PRKCD, PROX1, PTGS2, RABL2A, RASD1, RASSF7, RHBDF2, RHOB, RHPN1, RIGI, ROBO1, SCN1B, SDCBP2, SEMA3A, SEMA3C, SH2D5, SHOC2, SKAP2, SLC6A8, SLC7A5, SLCO2A1, SMYD3, SOD2, SPATA18, SPHK1, SRPX2, ST6GALNAC3, STAM2, STAP2, STC1, STRN3, STXBP2, SYPL1, TALDO1, TBC1D5, TBC1D9B, THSD4, THSD7A, TLN2, TM2D1, TNFRSF11B, TRAF3IP2, TRIB3, TRIM26, TUBB3, TXNRD2, TYMP, UBD, USP18, UTRN, VEGFA, VPS13D, WASHC5, YRDC, ZFYVE9, ZNF117, ZNF780B
Column: 41467_2021_21217_MOESM6_ESM.xlsx-LEC_DEgenes-Unnamed_9
Caption: ASOs per target with their scrambled controls, using EdgeR with a Generalized Linear Model (GLM)3**4**  Supplementary Data 4

Genes (35): ARHGAP10, ARHGAP22, ARID4B, BCL2A1, BEX2, BTRC, CMTM8, COMMD9, DOCK1, ERAP1, FCHSD2, GANC, GPHRB, HBA2, HBB, HCLS1, LDLRAD3, METTL15, NAV2, NLGN1, NME7, OLA1, PACS1, PAM, PCBD2, PICALM, PTCHD4, PTPRK, PTPRM, RWDD3, SCFD1, SH3RF3, SPINK1, TRIM56, USP4
Column: 41467_2021_21217_MOESM6_ESM.xlsx-BEC_DEgenes-Supplementary_Data_4; 41467_2021_21217_MOESM6_ESM.xlsx-BEC_DEgenes-Unnamed_1
Caption: ASOs per target with their scrambled controls, using EdgeR with a Generalized Linear Model (GLM)3**4**  Supplementary Data 4

Genes (18): APOL3, ARHGAP26, CXCL6, DDX60, IFI44, IFI44L, IL20RB, IL6, KDM6A, LHFPL6, MSRA, NME7, OSMR, PICALM, RNF145, TEAD1, USP25, WDR75
Column: 41467_2021_21217_MOESM6_ESM.xlsx-BEC_DEgenes-Unnamed_8; 41467_2021_21217_MOESM6_ESM.xlsx-BEC_DEgenes-Unnamed_9
Caption: ASOs per target with their scrambled controls, using EdgeR with a Generalized Linear Model (GLM)3**4**  Supplementary Data 4

Genes (17): AFAP1, AKT3, ASAP1, ENOX1, GIPC2, INVS, KLF4, LBH, LRMDA, PARN, PRKCD, SCN1B, ST6GALNAC3, THSD4, TRIB3, TYMP, VPS13D
Column: 41467_2021_21217_MOESM13_ESM.xlsx-LETR1_Triplex-Unnamed_6; 41467_2021_21217_MOESM13_ESM.xlsx-LETR1_Triplex-Unnamed_7
Caption: that LETR1 binding to the target genomic regions might involve triplex formation (Supplementary Data **11**)  Supplementary Data 11

Paper: PMC7876020
